Paper: PMC9656154
Gene lists read by software from the paper's tables and supplementary files (Rummagene). Names were converted to human gene symbols, whatever the organism studied; row order is not kept.

Column: ijms-23-13555.nxml--Gene_Symbol
Caption: likely to be associated with JIA. Detailed information for 33 genes were summarized in **Table 1**  Overlapped gene identified by FUSION and eMAGMAIL6RMAGI3PHTF1LMAN2LUXS1ZNF197KIAA1109ERAP2LNPEPRGS14AHI1STEAP1BPSMB7TNFSF15ACTA2FASAPOBRATP2A1ATXN2LCLN3IL27LATNFATC2IPNUPR1SBK1SH2B1SULT1A1SULT1A2TUFMGSDMBIKZF3ORMDL3TYK2
Genes (11): ATP2A1, FAS, SULT1A2, ERAP2, TYK2, SULT1A1, CLN3, LNPEP, IL6R, ACTA2, AHI1
